Paper: PMC4413438
Source: Rummagene, which extracts columns of genes from supplementary tables. Genes are given as human symbols even where the study used another organism, and not in the table's order.

Column: bjmg-17-02-15.nxml--Top_10_DMRs_in_Schizophrenia_Patients
Caption: a different methylation profile in pool analysis of male patients vs. male controls and **Table 4**  Top 10 differentially methylated regions, chosen by Biograph software in schizophrenia female patients and distribution in individual samplesTop 10 Genes with DMRs in Female PoolGABRDGNAQPTK2XIAPPRKACACASP3OXTMACF1PPP2R2AKRT7
Genes (10): CASP3, CRMP1, FGFR1, GABRA2, HMOX1, HRH1, LIN7B, MACF1, MYLIP, NXPH3

Column: bjmg-17-02-15.nxml--Top_10_DMRs_in_110_Male_Schizophrenia_Patients
Genes (8): CASP3, DHX37, DNMT3A, FNDC4, GABRA2, GIPC1, LIN7B, MAP2K2

Column: bjmg-17-02-15.nxml--Top_10_DMRs_in_110_Female_Schizophrenia_Patients
Genes (10): CASP3, GABRD, GNAQ, KRT7, MACF1, OXT, PPP2R2A, PRKACA, PTK2, XIAP
